Gene lists read by software from the paper's tables and supplementary files (Rummagene). Names were converted to human gene symbols, whatever the organism studied; row order is not kept.

Genes (8): C12orf57, C2, C3, C4A, C5, C6, C7, C9
Column: 41467_2025_60758_MOESM7_ESM.xlsx-Cluster_info-Unnamed_3

Genes (6): C2, C3, C4A, C5, C6, C7
Column: 41467_2025_60758_MOESM7_ESM.xlsx-Cluster_info-Unnamed_5

Paper: PMC12218971
